Paper: PMC8447911
Gene lists read by software from the paper's tables and supplementary files (Rummagene). Names were converted to human gene symbols, whatever the organism studied; row order is not kept.

Column: TCA-12-2458-s001.docx-0-Table_S1_Marks_for_each_type_of_immune_cell_1
Caption: the abundance for 19 specific immune markers within the six immune cell types (Table **S1**)  Table S1 Marks for each type of immune cell  Click here for additional data file
Genes (10): CD163, CD19, CD4, CD44, CD55, CD68, CD8A, ITGAM, ITGAX, ITGB2

Column: TCA-12-2458-s001.docx-0-Table_S1_Marks_for_each_type_of_immune_cell_2
Caption: the abundance for 19 specific immune markers within the six immune cell types (Table **S1**)  Table S1 Marks for each type of immune cell  Click here for additional data file
Genes (19): CD163, CD19, CD3D, CD3E, CD3G, CD4, CD44, CD55, CD68, CD8A, CD8B, FCGR2A, FCGR2B, FCGR2C, FCGR3A, FCGR3B, ITGAM, ITGAX, ITGB2
